Source: Rummagene, which extracts columns of genes from supplementary tables. Genes are given as human symbols even where the study used another organism, and not in the table's order.

Genes (5): STAT3 DUSP1 GAPDH ATM SRC
Column: 10571_2025_1606_MOESM4_ESM.docx-0-Genes

Genes (737): MUC1 BAP1 LIFR MAPK8 KDM5A COX7A1 ESR1 BRD2 NOX4 RRM2 YY2 CISD1 TRPM7 ERCC6 COPZ1 HDDC3 PCDH20 CREB5 HSDL2 PDK4 STAT3 PCBP1 LACTB HECTD3 CREB1 KLF15 CISD2 SLC3A2 XBP1 PTGS2 CSTA PRNP SQOR TSC22D3 SAT2 IFNA2 JDP2 SLC11A1 KLHDC3 ALOX15 KRT18 AIM2 IFNA5 ACSL6 LIG3 KRT16 H1-4 HSPA5 NNMT FTMT ZEB1 CUL9 MBOAT7 UBE2D3 MLST8 PGAM1 GRIA3 MPC1 FSCN1 GLRX5 ATP5F1A HSPB1 GGT1 LCE2C CELF2 SESN2 SLC1A5 SRXN1 DNAJB6 AEBP2 GPX4 IDH1 ITGA6 ABCC5 SERPINB12 LPCAT3 UBC ASCL4 CD82 NFE2L1 CREB3 SETDB1 SLC38A1 STEAP1 ATF4 CHP1 GABARAPL1 SYVN1 JAM3 FABP1 SELENOI FOSL2 BRD7 SLC7A5 BECN1 SLC11A2 CDKN2A BMAL1 NRAS UBE2J2 P4HB STK11 DDIT4 ARRDC3 SLC1A4 CEP290 LONP1 EMC2 ARF6 NOL10 CPEB1 CIRBP SOCS1 TRIM54 IL1B MTOR MAFG KRT6B SLC2A6 SIRT1 ATP5F1B HAMP CLTRN KDM3B KRT6A ZSCAN25 PARP14 RB1 LDHA SELENOS FTH1 ENO1 CAV1 CD276 COMMD10 PEX12 ETFA BGN ATM KIF20A ATG7 IGF2BP1 SCARA5 PM20D1 S100A4 FABP4 NOX5 MDM2 SUV39H1 MEN1 HMGCR ABCB10 PARP9 PARP16 ZNF350 PCBP2 SMG9 CISD3 NFE2L2 SP1 ATF2 SRSF9 IFNA1 GSK3B EFEMP1 DNMT1 ANO1 VIM CDO1 CYP24A1 DRD4 PRKCB KAT5 PTPN6 WWTR1 TUBE1 BNIP3 SLC47A1 SMPD1 SQLE IFNA7 PEX6 MEF2C PARP1 C8orf76 PEDS1 VDAC1 NUPR1 ACVR1B HSF1 TFR2 ERBB2 CHMP5 HMOX1 AMBRA1 ABHD12 CYBB MT1G CRIM1 TIMP1 NF2 PLA2G6 EP300 PARP6 PHKG2 SLIRP PGRMC1 SEMA5A METTL14 PTBP1 SLC2A14 DPP4 SLC16A1 SLC27A5 NCF2 KRT9 TUBA1B MTDH VDAC2 TGFBR1 XRCC6 CTSB FADS1 AGPS PYCR1 TSC1 TXNIP DDB1 NOX1 MIOX TAFAZZIN PDIA4 VLDLR INTS2 PROM2 PIR NCOA3 MDM4 ACADSB FANCD2 PDSS2 PDGFRB IFNA6 PLIN4 CP RBMX RPL8 ATP6V1G2 SPARC ALOX15B PARP4 SPINK2 JUN HNF4A YME1L1 TAF15 PDE10A REST IDH2 USF2 PIEZO1 KDM6B TGFB1 GJA1 PRMT9 FZD7 PRKAA1 ADAM23 MTCH1 HRNR MAP1LC3A H1-5 ATP5MC3 LURAP1L ALOX5 SHARPIN HLF TNF CAPG TP63 ITCH ALAS2 FGF21 TBK1 ABCB6 NR4A1 STMN1 DRD5 ASAH2 WDR5 ACSL1 TLR4 IFNA10 SETD7 G3BP1 ELOVL5 HRAS CA9 CBR1 NR1H4 PIM1 HSPA9 RUNX3 FPR2 QSOX1 HSD17B11 ARPC1A FAR1 KLF2 TRIM6 EIF2AK4 NSUN5 HNRNPD ZC3H13 TUG1 MAP3K5 TMEM164 PANX2 NDRG1 SQSTM1 DUSP1 KLB FBXW7 DCD PKM SNAI2 KLHL24 IFNA17 SLC39A8 MMP2 SLC39A14 PRKAA2 GABPB1 SCD GRK4 MYH16 FLT3 GOT1 SOCS2 ETV4 KRT10 AKT1 DDR2 AKR1C2 GSTM1 SLC7A11 PCDH7 MTF1 ALDH1A3 MAPK3 PHF21A SLC2A1 FOXN4 ACSF2 BIRC5 SETD1B HMGCS1 PARP10 BEX1 KRAS MGST1 ISCA2 SSBP1 NFS1 BRD4 STEAP3 SLC39A7 HCAR1 TOR2A ATG16L1 PEBP1 H1-10 CD36 CTH RHOT1 TRIM59 ACO1 NOX3 ELAVL1 PARP11 HIPK3 CDH4 IFNA13 CYB5R1 PCBP3 CX3CL1 YY1 CDK1 DCAF7 TIMM9 FOXC1 SOX2 TRIB3 RGS4 LASP1 AHCY SLC27A4 IFNG ISCU GPT2 SMAD7 TRIM21 MBTPS1 MAL2 HELLS TRIM69 STUB1 PRDX1 CHAC1 TRIB2 GCH1 TXNRD1 SLC38A5 AKT1S1 HMGB1 AMER1 NAT10 SKP2 SLC2A8 ZFP36 CCL5 IFNA8 NOTCH2 TNFAIP3 OSBPL9 SREBF1 IFNA21 PTEN SOD1 FFAR2 KDM5C IFNA16 RBX1 ME1 YWHAE CDC25A CHMP6 UTP11 NKAP KDM4A EGLN2 TFRC SNCA BCAP31 H4C1 MYB MAPK14 DAZAP1 TTPA DLD NOS2 ADCY10 FXR1 KRT5 LYRM1 TF H1-1 PPARA HNRNPC MIB1 SLC25A28 PNO1 CS PCK2 CBS ALOX12 PGD ATF6 LTF PGAM5 UBE2G2 TFAP2A PSEN1 AMN MT3 ZNF8 CYGB FADS2 PSAT1 FH ITGB8 TRIM26 PARP12 LGALS1 H2AX ACSL3 PCSK9 H1-2 STC1 CKB HNRNPA1 CTNNB1 TFAM PRKCA FTL SREBF2 UFL1 PHGDH ATF3 RPL7 SMARCB1 IFNA14 IRF1 SPHK1 UBE2N NEDD4L YAP1 ARG2 PANX1 SOD2 CEBPG POR BRD3 GALNT14 VDAC3 OXSR1 RPTOR SLC35F2 MYC CDCA7 TMSB4X BSG STOML2 ISYNA1 ABCC1 TYRO3 DHODH MAPK1 BCAT2 PRRX2 AKR1C3 CDK14 FDFT1 SCGB1D2 GCLC ALB PLXNB2 HIF1A CAMKK2 LRFN5 SLC6A14 TIGAR USP11 ALDH1A1 HBA1 MYCN NGLY1 ZFP69B RIPK1 RSL1D1 TMED8 CASK MMP13 YTHDC2 NAMPT RBMS1 GSS PARP8 CUL4B USP35 CCDC6 CYP4F8 MITD1 RACK1 RETREG1 CHMP1A DCAF8 FMR1 EZH2 HSPA8 NFKB1 AIFM2 KLF11 NCOA4 HDLBP FBXO31 GLS2 MAP1LC3B AURKA GCLM PIK3CA PTPN18 SIRT6 CDKN1A FXN TMSB4Y BRPF1 AKR1C1 DECR1 H2AC1 MAT2A SLC2A12 TRIM7 PARP3 C19orf12 FGF4 EIF3H NEDD4 AR CARS1 TRIM46 ALKBH5 ALDH3A2 ALOX12B IGFBP7 DKK1 CCT3 TRIM11 YTHDF2 GPX3 DUOX1 MAP1LC3C IRF8 KRT1 GSTZ1 SND1 APOL3 VCP KRT17 ECH1 H2BC12 USP14 TFCP2L1 CGAS SEC24B SOX15 SIRT3 ADIPOR1 MFGE8 EMP1 ACTB STING1 CSRP2 HIC1 PCDHB14 YY1AP1 MMD ZNF419 RNF182 KEAP1 FDX1 MLLT1 IFNA4 AGPAT3 ACSL5 HNRNPA2B1 PARP15 UCHL5 ALOXE3 PML SGK2 CDCA3 OTUB1 P4HA1 IREB2 VEGFA SLC2A3 BRDT CERS6 TP53 FHOD1 CD44 COQ2 IGF2BP3 H1-3 PRDX6 TTBK2 APOC1 PEX3 STYK1 GPD2 ATG5 MARCHF6 CEBPA HERPUD1 PARK7 KDM1A TRPV4 KRT2 SAT1 TAGLN NGB PEX10 EIF2AK3 ANO6 LCN2 G6PD STC2 PLIN2 FNDC5 SIAH2 EIF2S1 PARP2 GPAT4 GPX2 ANKRD1 ASNS DUOX2 FGFR1 SRC WDR76 LTBP2 WTAP RBM15 NR5A2 CUL4A DPEP1 ATL1 SLC40A1 NQO1 FURIN BNC1 MCM5 SLC12A5 RELA USP7 LAMP2 ACSL4 BACH1 GDF15 RARRES2 RPS3A PEX2 DDIT3 PAQR3 ALG3 EGFR EEF1A1 CDH1 KRT14 SLC25A10 FBLN1 MICU1 TMBIM4 IL6 ANGPTL7 POM121L12
Column: 10571_2025_1606_MOESM5_ESM.xlsx-Sheet1-geneName

Genes (101): SLC11A1 ALDH1A1 SLC38A1 PRKCA MAT2A PANX2 PARP9 MAPK14 CASK PTEN GABARAPL1 SRC SLC2A14 CYB5R1 RUNX3 IL1B FURIN MAP1LC3A ATG7 EGFR SLC35F2 COPZ1 BRD4 NNMT HSPA8 ACSL4 ECH1 CREB5 AHCY MAPK3 SLC40A1 MAP1LC3B DDIT3 MTF1 SOCS2 ASNS AKR1C3 CBS LAMP2 CYBB NCOA3 CD36 PHF21A PDK4 RSL1D1 HSDL2 NOTCH2 SOD2 PCBP3 ATM CCT3 SLC2A3 RBMX RPL8 STK11 SLC38A5 ELAVL1 G6PD ISCU SPARC PGD HIF1A DNMT1 ACSL1 ELOVL5 BNIP3 EEF1A1 MBTPS1 FOXC1 CREB1 ACTB STAT3 DUSP1 HDDC3 ATF6 BCAT2 CSTA CCL5 NAT10 MAPK1 PARP15 APOL3 FSCN1 PAQR3 MFGE8 PTGS2 NCF2 HMGCR NCOA4 SOD1 IGF2BP3 ALOX12 ALOX5 SIAH2 SPINK2 RBMS1 GSK3B ATG16L1 FBXO31 JDP2 KRT10
Column: 10571_2025_1606_MOESM6_ESM.xlsx-Sheet1-geneName

Paper: PMC12595205
